Paper: PMC6367716 (part 13 of 23)
Gene lists read by software from the paper's tables and supplementary files (Rummagene). Names were converted to human gene symbols, whatever the organism studied; row order is not kept.

Column: NIHMS1516330-supplement-8.xlsx-FvT_-_granular-Unnamed_0
Caption: anatomic sites, utilizing differential gene expression analysis (Figure 5; Experimental Procedures; Tables S5 and **S6**)
Genes (1107): AACS, AAMP, ABCA1, ABHD17A, ABHD17B, ABLIM1, ABT1, ACOX1, ACP5, ACTG1, ACTN4, ACVR1B, ADD1, ADD3, ADGRF4, ADGRG1, ADI1, ADIRF, ADK, AHCYL1, AHNAK, AHNAK2, AIF1L, AK1, ALDH3B2, ALDOC, AMOTL1, ANK3, ANKRD17, ANKRD22, ANKRD35, ANTKMT, ANXA2, ANXA8, AP1S1, APOE, APP, APPL2, ARF5, ARF6, ARHGAP29, ARHGEF35, ARHGEF37, ARID1A, ARID1B, ARID5B, ARL4C, ARL4D, ARL5A, ARMCX1, ARPC1A, ARRDC4, ASAP1, ASCC2, ATF3, ATF4, ATG16L2, ATG4D, ATIC, ATOSB, ATOX1, ATP11B, ATP1B1, ATP2A2, ATP6V1E1, ATP6V1F, ATP6V1G1, AUTS2, AVPI1, B2M, B3GNT2, BABAM1, BAD, BAG3, BAMBI, BBC3, BBLN, BCAN, BCL2A1, BCL7C, BHLHE40, BICD2, BICDL2, BMP4, BMP7, BMPR2, BNIP3L, BNIPL, BRD10, BRD2, BRK1, BSDC1, BTG2, BZW1, C12orf57, C15orf61, C19orf33, C19orf53, C1orf21, C2orf69, C6orf132, CABLES1, CACYBP, CALM2, CALM3, CALML3, CALML5, CAPZB, CARD18, CASP14, CAST, CASZ1, CBLC, CBR1, CBX4, CCDC12, CCDC186, CCDC66, CCL27, CCNG2, CCNI, CCNK, CCNL1, CCSAP, CCSER2, CD24, CD59, CD99, CDH1, CDK2AP2, CDKN1A, CDKN2C, CEBPA, CEBPB, CEBPD, CELSR2, CENPK, CENPM, CEP350, CFD, CFL1, CFLAR, CHCHD7, CHD4, CHD8, CHIC2, CHL1, CHMP4B, CHMP4C, CHP2, CIRBP, CISD2, CITED2, CKB, CKMT1B, CLCA4, CLDN1, CLDN4, CLDND1, CLEC2A, CLIC1, CLIC3, CLIP1, CLN8, CLPTM1, CMC1, CNBD2, CNIH4, COBL, COBLL1, COMT, COPRS, CORO1A, COX14, COX5A, COX7A2, COX7A2L, COX7B, COXFA4, COXFA4L2, CPA4, CPEB2, CRABP2, CRB3, CRIP2, CRIPT, CRYAB, CSDE1, CSF2RA, CSNK1A1, CSNK1E, CSRNP1, CST3, CSTA, CSTB, CSTPP1, CTDNEP1, CTDSP1, CTDSP2, CTDSPL, CTSH, CTSL, CTSV, CTTN, CWC15, CXCL14, CYB5A, CYCS, CYP4F12, CYSRT1, DAAM1, DAPL1, DBI, DBP, DCAF10, DCN, DCT, DDX10, DDX3X, DDX3Y, DDX5, DEDD2, DEF8, DEGS1, DENND2C, DGAT2, DGCR2, DHCR24, DHX15, DHX29, DIO2, DLX3, DMKN, DNAJB14, DNAJB2, DNAJB6, DONSON, DSC1, DSC3, DSG1, DSP, DSTYK, DUSP1, DUSP11, DUSP14, DUSP2, DUSP22, DYNC1I2, DYNC2I2, DYNLRB1, ECM1, EDF1, EEF1A1, EEF1B2, EEF2, EEF2K, EFNA1, EFNA3, EGR1, EGR3, EHD1, EI24, EIF1AY, EIF1B, EIF3F, EIF3H, EIF3L, EIF4E, EIF4G2, EIF4H, EIF5, EIF5A, EIF5B, EIF6, ELF1, ELOC, ELOVL1, EMP1, EMP2, ENSA, EPB41, EPHB3, EPOP, EPPK1, EPS8L1, ERBB2, ERBB3, ERGIC2, ERP29, ETV3, EVI5, EVPL, EXOSC4, EXPH5, EZR, F2R, F3, FABP7, FAM107B, FAM110A, FAM174A, FAM25A, FAM32A, FAM3A, FAM3C, FAM89A, FARP1, FASN, FBRS, FBXL15, FBXW5, FGFR3, FHL1, FKBP4, FKBP8, FLG, FNBP1, FNIP2, FOS, FOSB, FOXN3, FRMD4B, FXYD3, GABARAPL2, GAN, GAS6, GATA3, GATAD2B, GATB, GBP6, GGCT, GGT6, GID8, GIPC1, GJB2, GJB3, GJB5, GLO1, GLRX, GLRX5, GLUD1, GM2A, GNAI2, GNAI3, GNB2, GNB4, GNG12, GNG5, GOLGA4, GOLGA7, GPR157, GPR87, GPX2, GSE1, GSKIP, GSN, GSTM3, GSTP1, GTPBP6, GUK1, H1-0, H2AC25, H2AJ, H2AX, H2AZ1, H2BC21, H3-3B, HBEGF, HDAC5, HDDC2, HDGF, HEBP2, HECTD1, HES1, HEXB, HIVEP1, HLA-A, HLA-B, HLA-C, HLA-DMA, HLA-E, HMOX1, HMOX2, HNRNPA3, HNRNPAB, HNRNPH1, HOOK3, HOPX, HOXC13, HPGD, HR, HSD17B1, HSD17B10, HSPA1A, HSPA1B, HSPA2, HSPB1, HSPB8, HUWE1, ID2, ID3, ID4, IER2, IER3, IFFO2, IFI27, IFI30, IFRD1, IGF2, IGFBP6, IGFBP7, IGFL3, IL17RE, IL18, IL1R2, IL1RN, IL34, IL6R, ILK, INAVA, ING1, IP6K2, IRF2BP2, IRF2BPL, IRF6, IRS2, ISCU, ISG15, ITGAE, ITGB1, ITM2B, JAK1, JMJD1C, JMJD6, JUNB, JUP, KCNAB2, KCNK1, KCNK6, KCNK7, KCTD5, KDM2A, KHDC4, KIF1C, KIF21A, KIF5B, KLF10, KLF4, KLF5, KLF6, KLK1, KLK7, KLK8, KMT2A, KMT2C, KMT5A, KPLCE, KPNA3, KRT10, KRT13, KRT15, KRT18, KRT2, KRT23, KRT31, KRT77, KRT8, KRTDAP, LAGE3, LAMP1, LAMTOR1, LAMTOR4, LAPTM4B, LARP1, LCE1C, LCMT1, LCN2, LDAF1, LDHB, LENG1, LGALS3, LGALS3BP, LGALS7B, LGALSL, LIMS1, LITAF, LMAN2, LMNA, LNPEP, LPCAT2, LRIF1, LRRC8A, LRRFIP1, LRRFIP2, LSM1, LSM7, LSR, LTAP1, LUZP1, LY6D, LY6E, LY6G6C, LYNX1, LYPD3, LYPD6B, LYPLA1, MAB21L4, MACF1, MACO1, MAD1L1, MAF, MAFB, MAFF, MAL2, MALL, MAOA, MAP1B, MAP1LC3A, MAP1LC3B, MAP3K11, MAP7, MAP7D1, MAPKAPK2, MAPRE1, MARCHF7, MARK2, MBOAT2, MBP, MED11, MFSD2A, MICOS10, MICU1, MIDN, MIEN1, MIOS, MITF, MKNK2, MLANA, MLEC, MLX, MMADHC, MOSPD3, MPP7, MPST, MRM3, MRPL18, MRPL20, MRPL21, MRPL37, MRPL52, MT-CO1, MT-CO2, MT-CO3, MT-CYB, MT-ND1, MT-ND2, MT-ND3, MT-ND4, MT-ND5, MT-ND6, MT1X, MT2A, MTCH1, MTDH, MTERF2, MTHFD2L, MTRF1L, MXI1, MYC, MYH14, MYL6, MYO5A, NANS, NBL1, NCOA4, NDEL1, NDFIP2, NDN, NDRG2, NDUFA12, NDUFB4, NDUFS5, NECTIN1, NECTIN2, NEDD8, NEU1, NFIB, NFIX, NFKBIA, NFKBIZ, NHSL1, NHSL3, NIBAN2, NINJ1, NIPAL1, NIPSNAP3A, NME3, NOC2L, NOP53, NR1D1, NR2C2AP, NR4A1, NRARP, NRBF2, NRDC, NSD3, NT5C3A, NUAK1, NUDT16L1, NUDT4, NUP160, NUPR1, NXT1, ODC1, OLFM2, OPTN, ORAI1, ORMDL1, ORMDL2, OSBPL1A, OSBPL8, OSER1, OST4, OVOL1, P4HB, PABPC1, PAG1, PARD6G, PAXBP1, PCBP2, PCMTD1, PCNP, PCYT1A, PDAP1, PDCD6, PDLIM2, PDZK1IP1, PEA15, PEBP1, PELI1, PERP, PFDN5, PFN1, PGRMC2, PHACTR2, PHACTR4, PHLDA2, PHLDA3, PHYHD1, PI3, PIGC, PIM1, PIM3, PIN1, PITPNA, PITX2, PKP1, PKP3, PLBD1, PLEC, PLEKHA1, PLEKHA5, PLEKHH3, PLIN3, PLLP, PLP2, PLXDC2, PMEL, PMM1, PNKD, PNLIPRP3, PNPLA2, PNRC1, PNRC2, POF1B, POLR1D, POLR2E, POMP, POP7, POU2F3, POU3F1, PPDPF, PPFIA3, PPIA, PPIF, PPIG, PPL, PPP1R10, PPP1R13L, PPP1R14B, PPP1R14C, PPP2CB, PPP4R1, PPP4R3B, PPTC7, PRDM1, PRDX2, PRDX5, PRDX6, PRELID1, PRELID3B, PRKAR1A, PRR13, PRRC2C, PSAP, PSMA7, PSMC2, PSMD6, PSMG3, PTGS1, PTMA, PTMS, PTP4A2, PTPRA, PTPRE, PTPRF, PURA, PYDC1, QPCT, RAB25, RAB38, RAB3D, RAB3GAP1, RAB40C, RAB4A, RAB5A, RAB5B, RAB5C, RABGAP1L, RABL6, RAC1, RACK1, RAD23B, RALBP1, RALGPS2, RAPGEFL1, RARG, RBCK1, RBM17, RBM8A, RBX1, RCAN1, RCC2, RCOR1, RDH11, RDH12, RDX, REL, RERG, RGMB, RGS10, RGS2, RHOB, RHOBTB3, RHOD, RHOT1, RHOV, RLF, RNASEH2C, RND3, RNF126, RNF141, RNF152, RNF167, RNF187, RNF19A, RNF39, RNF7, RNH1, RORA, RPA3, RPL10, RPL10A, RPL11, RPL12, RPL13, RPL13A, RPL14, RPL15, RPL17, RPL18, RPL18A, RPL19, RPL21, RPL22, RPL23, RPL23A, RPL24, RPL26, RPL27, RPL27A, RPL28, RPL29, RPL3, RPL30, RPL31, RPL32, RPL34, RPL35, RPL35A, RPL36, RPL36A, RPL36AL, RPL37, RPL37A, RPL38, RPL39, RPL4, RPL41, RPL5, RPL6, RPL7, RPL7A, RPL8, RPL9, RPLP0, RPLP1, RPLP2, RPN1, RPS10, RPS11, RPS12, RPS13, RPS14, RPS15, RPS15A, RPS16, RPS17, RPS18, RPS19, RPS19BP1, RPS20, RPS21, RPS23, RPS24, RPS25, RPS26, RPS27, RPS27A, RPS27L, RPS28, RPS29, RPS3, RPS3A, RPS4X, RPS4Y1, RPS5, RPS6, RPS6KB2, RPS7, RPS8, RPS9, RRAD, RTN4, RUNX3, RXRA, RYBP, S100A14, S100A16, S100A4, S100A9, SACK1D, SART1, SBSN, SCAMP2, SCEL, SDC1, SDCBP2, SDF2, SDHAF1, SDHB, SEC13, SEC61B, SEC61G, SEC62, SELENOF, SELENOH, SELENOK, SELENOW, SEMA3C, SEMA4A, SEPTIN10, SERF2, SERINC3, SERPINB2, SERPINB3, SERPINB5, SERPINB8, SERTAD2, SFN, SFT2D2, SFXN1, SGMS2, SH3BGRL3, SH3GL1, SH3GLB2, SH3KBP1, SH3PXD2A, SH3RF2, SIAH1, SIAH2, SIVA1, SKIC3, SLC16A10, SLC25A25, SLC25A39, SLC31A1, SLC38A2, SLC39A6, SLC50A1, SLC61A1, SLC6A9, SLCO3A1, SLURP1, SMARCC1, SMARCE1, SMIM12, SMIM14, SMIM5, SMPDL3A, SMS, SNAP29, SNCA, SNRPB, SNRPE, SNX2, SNX21, SNX3, SNX9, SOX15, SPCS3, SPIN1, SPINT1, SPINT2, SPNS1, SPPL3, SPRR1B, SPRR2D, SPRR2E, SPRY1, SPTAN1, SPTBN2, SQLE, SRGAP2C, SRSF2, SSBP1, STAM, STARD7, STK17A, STK4, STUB1, STXBP6, SUCO, SULT2B1, SUMO1, SUMO2, SUPT6H, SYNE1, SYNGR2, TACSTD2, TALDO1, TAP1, TBC1D10A, TBCA, TBX3, TCEAL3, TCEAL4, TCEAL8, TCF4, TEAD1, TECR, TENT5A, TENT5B, TEX264, TFAP2A, TGM1, THEM5, THRA, TIAM1, TINCR, TLCD3A, TLE5, TM2D2, TMA7, TMEM134, TMEM14C, TMEM154, TMEM170A, TMEM203, TMEM219, TMEM254, TMEM258, TMEM40, TMEM41B, TMEM45A, TMEM54, TMOD3, TMSB4X, TNFAIP3, TNNT1, TNRC6B, TOB1, TOB2, TOMM5, TOMM7, TP53BP2, TP53RK, TPD52L1, TPI1, TPM4, TPPP3, TRADD, TRAF4, TRIAP1, TRIB1, TRIM28, TRIM29, TRIM69, TRIM7, TRPM4, TSC22D2, TSC22D4, TSPAN14, TSPO, TTC3, TTC39C, TUBA1C, TUBA4A, TUBB2A, TXLNA, TXNIP, TXNL4A, TXNRD1, TYMP, TYRP1, TYSND1, U2AF1, UBA3, UBA52, UBA6, UBAP2, UBB, UBE2D3, UBE2H, UBE2I, UBE2J1, UBE2K, UBE2L3, UBE2R2, UBL3, UBR4, UBTD1, UBTF, UBXN6, UBXN7, UCHL3, UGCG, UQCC4, UQCC5, UQCR11, UQCRFS1, USP16, USP5, USP53, UTRN, VAMP2, VAMP3, VAMP8, VAT1, VCF1, VMA22, VMP1, VPS29, VSIG8, VSIR, WASL, WBP11, WBP2, WDR45, WDR45B, WDR83OS, WFDC5, WIPI2, WNK1, WNT16, YBX3, YME1L1, YTHDC1, YWHAZ, ZBED6, ZBTB7A, ZBTB7B, ZC3H12A, ZC3H13, ZCCHC9, ZDHHC3, ZFAND6, ZFP36, ZFP36L1, ZFP36L2, ZFYVE21, ZMYND11, ZNF385A, ZNF581, ZNF655, ZNF750, ZRANB1

Column: NIHMS1516330-supplement-8.xlsx-FvT_-_immune-Unnamed_0
Caption: anatomic sites, utilizing differential gene expression analysis (Figure 5; Experimental Procedures; Tables S5 and **S6**)
Genes (1445): A1BG, A2ML1, ABCA12, ABHD17A, ABI3, ABL2, ACADM, ACAP2, ACER3, ACIN1, ACOT7, ACSL3, ACSL4, ACTG1, ACTN1, ACTR2, ACTR3, ACYP2, ADAM10, ADAM15, ADIRF, ADRB2, AFF1, AFF4, AGO2, AGR3, AHCYL1, AHDC1, AHNAK, AHNAK2, AIDA, AIF1, AIG1, AKAP13, AKR1B1, ALDH7A1, ALDOA, ALKBH5, ALOX5AP, AMD1, AMZ2, ANAPC11, ANAPC16, ANK3, ANKIB1, ANKRD22, ANKRD28, ANKRD36C, ANKRD37, ANXA2, ANXA5, ANXA6, ANXA8L1, AP1S1, AP2M1, AP3B1, AP3S1, APCDD1, APIP, APLP2, APOD, APOE, APPL1, APPL2, ARF1, ARF6, ARFIP1, ARGLU1, ARHGAP18, ARHGAP35, ARHGAP5, ARHGDIB, ARHGEF12, ARID4A, ARL4A, ARL4C, ARL5A, ARL5B, ARL6IP4, ARMC1, ARPC3, ARPC5, ARRDC3, ASAP1, ATAD2B, ATAD5, ATF3, ATF4, ATF6, ATG16L2, ATM, ATP10D, ATP1B1, ATP2B4, ATP2C1, ATP6V0A1, ATP6V0E2, ATRX, ATXN7L3B, AURKAIP1, AVPI1, B2M, B3GNT5, BACE2, BACH1, BAIAP2, BAMBI, BANF1, BASP1, BAX, BAZ2A, BBC3, BBLN, BBX, BCAM, BCAS2, BCL10, BCL2, BCL2A1, BCL2L11, BCL7A, BCLAF1, BDP1, BEX3, BICD2, BIRC3, BLCAP, BLOC1S6, BLTP1, BMP4, BRD2, BRD4, BRI3, BROX, BSDC1, BSG, BST2, BTF3, BTF3L4, BTG1, BTG2, C11orf58, C12orf57, C12orf75, C1QA, C1QB, C1QC, C1orf162, C1orf198, C1orf56, C6orf47, CA2, CACNB4, CACYBP, CALHM6, CALM3, CALML5, CALU, CAMK2G, CANX, CAPN2, CAPRIN1, CAPZA2, CARD16, CARD19, CASP1, CASP8AP2, CAV1, CAV2, CAVIN3, CCDC107, CCDC14, CCDC186, CCDC3, CCDC50, CCDC6, CCDC66, CCDC85B, CCL17, CCL2, CCL27, CCL28, CCL3, CCL3L3, CCL4, CCL4L2, CCM2, CCND3, CCNH, CCNI, CCNL1, CCT2, CCT5, CCT6A, CD14, CD1A, CD1B, CD1E, CD2, CD207, CD24, CD37, CD3D, CD44, CD47, CD52, CD53, CD59, CD63, CD9, CD99, CDC25B, CDC37, CDC40, CDC42EP3, CDC42EP4, CDCA4, CDIPT, CDKN1A, CEBPA, CEBPB, CEP170, CEP290, CEP63, CFAP97, CFL1, CGAS, CHAF1A, CHCHD2, CHCHD7, CHD2, CHD9, CHLSN, CHMP1B, CHP1, CHPF, CIAO1, CIAO2A, CIRBP, CKS1B, CLCA2, CLCA4, CLCN3, CLEC10A, CLEC5A, CLIC4, CLK1, CLN6, CLN8, CLOCK, CLP1, CLPTM1, CLTB, CLU, CMC2, CMTM6, CMTR2, CNDP2, CNTRL, COA3, COA4, COASY, COBL, COL6A2, COMMD6, COPRS, CORO1C, COTL1, COX4I1, COX7B, COXFA4, COXFA4L2, CRABP1, CRABP2, CREB5, CRIP1, CRIP2, CRK, CROT, CRY1, CRYAB, CSRNP1, CST3, CSTA, CSTB, CSTF3, CTDNEP1, CTDSPL2, CTNNBIP1, CTNND1, CTR9, CTSC, CTSF, CTSL, CTSZ, CUX1, CXCL14, CXCL8, CXCR4, CXXC1, CYB561A3, CYB5R1, CYB5R3, CYBA, CYBB, CYCS, CYGB, CYP20A1, CYRIB, CYSLTR1, CYSTM1, CYTIP, DAB2, DAP, DAPK2, DAPL1, DAPP1, DAZAP2, DBI, DBP, DCAF11, DCK, DCN, DCP2, DCTN2, DDB2, DDOST, DDX10, DDX17, DDX21, DDX3Y, DDX5, DDX60, DEFB1, DEGS1, DENND2C, DENR, DEXI, DHX9, DICER1, DLST, DNAJA1, DNAJB1, DNAJB11, DNAJB4, DNAJB9, DNAJC10, DNAJC15, DNAJC4, DNMT1, DNTTIP2, DONSON, DPH3, DPY30, DSC2, DSC3, DSE, DSP, DST, DSTN, DUSP1, DUSP10, DUSP14, DUSP6, DUSP7, DYNC1I2, DYNLL2, DYRK4, E2F4, ECHDC1, EDN1, EDN3, EEF1A1, EEF1D, EEF2, EEF2K, EFEMP1, EGLN1, EGLN2, EGLN3, EGR1, EHD4, EHF, EIF1AX, EIF1AY, EIF2AK2, EIF3D, EIF3F, EIF3G, EIF3H, EIF3L, EIF4A1, EIF4A2, EIF4A3, EIF5, ELL2, ELOB, EMB, EMC7, EMP2, EMX2, ENO1, EPAS1, EPB41L2, EPCAM, EPHA2, EPOP, EPRS1, EPS8L2, EPSTI1, ERBIN, ERC1, ERF, ERGIC3, ERICH1, ERLIN1, ESYT1, ETNK1, ETS1, ETS2, EVA1C, EVI5, EXOC1, EZR, FABP5, FABP7, FAM107B, FAM110C, FAM111A, FAM133B, FAM13B, FAM53C, FAM89B, FARP1, FBRS, FBXL15, FBXO33, FBXW2, FCER1G, FCGBP, FCGR2A, FCGR2B, FGFBP2, FGFR3, FGL2, FILIP1L, FJX1, FKBP11, FKBP3, FKBP8, FLG, FLNA, FMN1, FMO1, FNBP4, FOS, FOSB, FOSL2, FOXO3, FOXP1, FRAT2, FRMD4A, FRZB, FXYD3, FXYD5, FYB1, FYN, G3BP2, GABARAPL1, GABARAPL2, GADD45A, GADD45B, GALNT3, GAMT, GAPDH, GATA3, GATB, GATM, GBP2, GCA, GCC2, GCFC2, GCHFR, GCLC, GCNT2, GET3, GFOD1, GGA1, GGCT, GIGYF2, GIPC1, GLO1, GLRX, GLS, GLUD1, GMPS, GNA15, GNAI2, GNAI3, GNAL, GNB4, GNG12, GNG2, GON4L, GPAA1, GPI, GPN1, GPR137B, GPR157, GPR15LG, GPR183, GPX1, GPX3, GPX4, GRN, GSDMD, GSKIP, GSN, GSPT1, GSTA3, GSTA4, GSTM3, GSTO1, GSTP1, GTF2A2, GTF2I, GTF3A, GUK1, H1-0, H1-10, H2AJ, H2AX, H2AZ1, HAGH, HAPSTR1, HBEGF, HBP1, HCAR2, HCAR3, HCLS1, HDAC5, HDGF, HDIP1, HES1, HES4, HEXIM1, HIBCH, HIF1A, HINT1, HIP1, HLA-A, HLA-B, HLA-C, HLA-DMA, HLA-DMB, HLA-DPA1, HLA-DPB1, HLA-DQA2, HLA-DQB2, HLA-DRA, HLA-DRB1, HLA-DRB5, HLTF, HMCES, HMG20B, HMGB2, HMGCS2, HMOX1, HMOX2, HNRNPA2B1, HNRNPC, HNRNPD, HNRNPDL, HNRNPH2, HNRNPR, HNRNPU, HNRNPUL1, HOPX, HP1BP3, HPGD, HPGDS, HSBP1, HSD17B4, HSDL2, HSF2, HSP90AA1, HSP90AB1, HSP90B1, HSPA1A, HSPA5, HSPA6, HSPB1, HSPD1, HSPE1, HSPH1, HUWE1, IBTK, ICAM3, ID1, ID3, ID4, IDH2, IDS, IER2, IER3, IFI16, IFI27, IFI44, IFI44L, IFI6, IFIH1, IFIT2, IFIT3, IFITM3, IFNGR1, IFT25, IFT74, IGF2, IGFBP3, IGFBP5, IGFBP7, IGSF6, IL13RA1, IL18, IL1B, IL1R2, IL2RG, IL32, IL34, IL6ST, INPP5K, IPMK, IRAK4, IRF2BP2, IRX2, ISCU, ISG15, ITGB1BP1, ITM2A, ITM2B, ITM2C, ITPR2, ITPRIPL2, JMJD1C, JMY, JUN, KANSL1, KCMF1, KCTD1, KDM6B, KIF11, KIF16B, KIF1B, KIF21A, KLF13, KLF3, KLHL21, KLHL28, KLRB1, KMT2A, KMT2E, KNOP1, KPNB1, KRT1, KRT13, KRT14, KRT15, KRT16, KRT19, KRT2, KRT5, KRT6A, KRT6C, KRTDAP, KTN1, LAMA5, LAMC2, LAMTOR2, LAP3, LAPTM4A, LARS1, LBR, LDHA, LEO1, LEPROT, LGALS1, LGALS3BP, LGALS7, LGI3, LGMN, LIMA1, LIN7C, LIPA, LMAN1, LMNA, LNPEP, LPAR6, LPCAT2, LPGAT1, LPP, LRATD2, LRRC8A, LSM14A, LSP1, LSR, LSS, LTBP4, LTN1, LY6D, LY86, LYSMD2, LYST, MAF, MAFB, MAFF, MAGEF1, MAP1LC3A, MAP2K1, MAP2K2, MAP2K3, MAP3K13, MAP7D1, MAPK1, MAPKAPK2, MARCHF1, MARCKS, MATN2, MAZ, MBNL1, MBOAT2, MCL1, MCOLN3, MDM4, MED10, MED11, MED19, MEF2A, MEF2C, MEGF9, MEIS2, MESD, MEST, METTL9, MFAP1, MFSD1, MGAT1, MGST2, MGST3, MIA, MIA3, MIB2, MIF, MKNK2, MLF2, MMP17, MNDA, MOB1A, MORC3, MORF4L1, MPDU1, MPP7, MPZL2, MRPL14, MRPL17, MRPL18, MRPL23, MRPL42, MRPL47, MRPL54, MRPS33, MRPS5, MRTO4, MS4A6A, MSH6, MSI2, MSL3, MSN, MT-ATP6, MT-CO1, MT-ND1, MT-ND2, MT-ND4, MT-ND5, MT-ND6, MT1F, MT1X, MTAP, MTCH1, MTHFD2, MTIF2, MTPN, MTSS1, MTURN, MTUS1, MVP, MX1, MX2, MXI1, MYLIP, MYOF, MZT2B, N4BP2L1, N4BP2L2, NAB2, NACA, NAPA, NAPRT, NARS1, NBAS, NBN, NCKAP5, NCOR2, NDFIP1, NDUFA2, NDUFS1, NDUFV1, NDUFV3, NECTIN2, NEIL2, NENF, NFAT5, NFE2L2, NFKB2, NHP2, NIBAN2, NINJ1, NKRF, NLRP1, NME4, NMI, NMU, NOLC1, NONO, NOP14, NOP53, NPC2, NPEPPS, NPM1, NR1D1, NR1H2, NR4A1, NR4A3, NRDC, NSA2, NSD1, NSFL1C, NSL1, NSUN2, NSUN6, NUAK2, NUCKS1, NUCLEOLIN, NUDT1, NUDT2, NUDT4, NUDT9, NUFIP2, NUMB, NUP37, NUP62, NUPR1, NUTF2, NXF1, OAS1, OAZ1, OCIAD1, OFD1, OGFRL1, OLFM2, OPTN, OSTC, OTUD1, OTULINL, OVOL1, OXA1L, P2RX7, P2RY13, P3H2, PABPC1, PABPC4, PABPN1, PAFAH1B2, PAG1, PAK1, PAK1IP1, PAMR1, PARP14, PARP9, PATJ, PAXBP1, PAXX, PCBP2, PCF11, PCMTD1, PCSK1N, PCYT1A, PDCD11, PDCD7, PDCL3, PDGFA, PDIA3, PDIA6, PDLIM7, PDXK, PEA15, PEBP1, PEMT, PER1, PEX2, PFDN5, PFKL, PFKP, PFN1, PGAM1, PGK1, PGM2, PGP, PHACTR1, PHF13, PHF14, PHF23, PHF3, PHGDH, PHLDA1, PIBF1, PIK3C2G, PIM2, PIM3, PIN1, PIP5K1A, PITX2, PJA2, PKM, PLAC9, PLAT, PLAU, PLBD1, PLEC, PLEK, PLEKHA5, PLEKHF1, PLK2, PLP2, PLPP2, PLSCR1, PLXDC2, PMAIP1, PMEL, PMEPA1, PNISR, PNN, PNPLA8, PNRC2, POLE3, POLK, POLR1G, POMP, POSTN, PPCS, PPDPF, PPIA, PPIF, PPP1CB, PPP1R14B, PPP1R14C, PPP1R15A, PPP1R15B, PPP1R16A, PPP2R5A, PPT1, PRDX1, PRDX3, PRELP, PRIM1, PRKCB, PRKD2, PRKDC, PRNP, PRR14, PRR14L, PRR7, PRSS22, PRSS23, PRXL2C, PSMA4, PSMB4, PSMD9, PSME2, PSME3IP1, PTBP3, PTGES3, PTGS1, PTGS2, PTMS, PTOV1, PTP4A2, PTPRC, PTPRE, PUM3, PUS7L, PYCARD, RAB11FIP1, RAB21, RAB22A, RAB31, RAB4A, RAB5C, RAB7B, RABAC1, RABGAP1L, RACK1, RAD50, RALA, RALY, RAMP1, RANBP2, RARG, RASGEF1B, RASSF1, RB1, RBM14, RBM28, RBM3, RCAN1, RCHY1, RECQL, REEP5, RELB, RELCH, RERG, RETREG1, RETREG2, RFX2, RGCC, RGS1, RGS10, RGS2, RHEB, RHOB, RHOG, RIN2, RIOX2, RNASE6, RNASET2, RND3, RNF114, RNF13, RNF139, RNF152, RNF187, RNF20, RNF24, RNH1, RO60, RORA, RPL10, RPL10A, RPL11, RPL12, RPL13, RPL13A, RPL14, RPL15, RPL17, RPL18, RPL18A, RPL19, RPL21, RPL22, RPL22L1, RPL26, RPL28, RPL29, RPL3, RPL30, RPL31, RPL32, RPL34, RPL35, RPL35A, RPL36, RPL36AL, RPL4, RPL41, RPL6, RPL7, RPL7A, RPL8, RPL9, RPLP0, RPLP1, RPS10, RPS11, RPS12, RPS14, RPS15, RPS15A, RPS17, RPS19, RPS19BP1, RPS2, RPS20, RPS26, RPS27A, RPS28, RPS3, RPS3A, RPS4X, RPS4Y1, RPS5, RPS6, RPS7, RPS9, RPSA, RRAD, RSRC2, RTKN, RUNX1, S100A10, S100A11, S100A13, S100A14, S100A2, S100A4, S100A6, S100A7, S100A8, S100A9, S100B, SAMD9, SAMD9L, SAMHD1, SARAF, SAT1, SBNO1, SBSN, SCAF11, SCAMP1, SCAPER, SCARB2, SCFD1, SCRG1, SDC4, SDF4, SDHD, SELENOM, SEMA3C, SENP6, SEPTIN1, SEPTIN11, SEPTIN4, SEPTIN7, SERPINB3, SERPINB4, SERPINB6, SERPINB7, SERPINE2, SERPINF1, SERTAD3, SESN3, SETD2, SETX, SF3B1, SF3B4, SFRP1, SFT2D1, SGMS2, SH2D3A, SH3BGRL3, SH3BP2, SH3D19, SH3GLB2, SH3YL1, SIAH2, SKAP2, SKIC3, SKIL, SLA, SLC16A1, SLC18A2, SLC1A5, SLC25A25, SLC25A4, SLC25A5, SLC25A6, SLC29A1, SLC38A1, SLC39A10, SLC40A1, SLC66A3, SLCO3A1, SLCO4A1, SMAP2, SMARCA1, SMARCA5, SMC2, SMCHD1, SMG1, SMIM15, SMIM7, SNAP23, SNAPC2, SNCA, SNF8, SNRPA, SNRPN, SNTB2, SNX17, SNX2, SNX6, SOCS1, SOCS6, SOD2, SOD3, SOX4, SOX7, SP100, SPAG16, SPART, SPCS2, SPINK5, SPINT2, SPRR1B, SPTLC2, SPTSSA, SPTSSB, SQSTM1, SREK1, SRFBP1, SRGN, SRSF10, SRSF2, SRSF3, SRSF7, SSB, SSBP2, SSR1, SSR2, SSR3, ST14, ST3GAL6, STAG1, STAP2, STAT1, STAU1, STK17B, STK3, STK38L, STMN1, STUB1, STX7, SULF2, SULT1E1, SUN1, SUPT5H, SVBP, SVIL, SWAP70, SYNCRIP, SYT8, TAF11, TAF3, TAF4B, TAGLN2, TAOK1, TAPBP, TARS1, TBC1D15, TBC1D4, TBC1D5, TBX3, TCEA1, TCEAL4, TCEAL9, TENT5A, TENT5B, TERF2IP, TFAM, TFAP2C, TFCP2L1, TGFB1, TGFBI, TGOLN2, THAP2, THBD, THOC1, THSD4, TIAM1, TIMM13, TIMP1, TIMP3, TIPARP, TIPRL, TKT, TLE1, TLE5, TMA16, TMBIM4, TMBIM6, TMEM123, TMEM128, TMEM154, TMEM160, TMEM167A, TMEM167B, TMEM230, TMEM259, TMEM69, TMEM70, TMSB4X, TMX4, TNFAIP3, TNFRSF12A, TNFRSF18, TNFSF10, TOB1, TOMM7, TOP1MT, TPD52L1, TPGS1, TPI1, TPM2, TPM3, TPPP3, TPT1, TRA2A, TRA2B, TRAF4, TRAPPC4, TRIM22, TRIM38, TRIM47, TRIM7, TRIP6, TRIR, TRMT10C, TRMT112, TRMT13, TSC22D1, TSC22D2, TSC22D3, TSC22D4, TSPAN4, TSPO, TSTD1, TTC39C, TUBA1A, TUBB2A, TUBB6, TUBG1, TUFM, TUG1, TUSC2, TUT4, TUT7, TXN, TXNDC17, TXNL4A, TYMP, TYROBP, TYRP1, U2AF1, UBA3, UBA52, UBAC2, UBB, UBC, UBE2D3, UBE2H, UBE2S, UBN1, UBR5, UBXN4, UCP2, UFL1, UPF2, UPF3B, UQCR10, USF2, USP15, USP38, USP53, USPL1, UTP14A, UTP3, UTRN, VAMP2, VAV3, VCL, VIM, VIRMA, VMP1, VPS13C, VPS29, VPS36, VPS37B, VPS51, VSIR, VSNL1, WAPL, WBP11, WDFY1, WDR59, WDR70, WEE1, WNT10A, WSB1, WTAP, XAF1, XBP1, XPO1, XRCC5, XRN1, XRN2, YBX1, YBX3, YIPF6, YPEL5, YTHDC2, YWHAH, ZBTB16, ZBTB7A, ZBTB7B, ZC3H12A, ZC3H12C, ZC3H15, ZEB2, ZFAND5, ZFC3H1, ZFP36L2, ZFTRAF1, ZFYVE16, ZMYM4, ZMYND8, ZNF217, ZNF22, ZNF280D, ZNF385A, ZNF394, ZNF518A, ZNF57, ZNF574, ZNF638, ZPR1, ZYX

Column: NIHMS1516330-supplement-8.xlsx-FvP_-_WNT1-Unnamed_0
Caption: anatomic sites, utilizing differential gene expression analysis (Figure 5; Experimental Procedures; Tables S5 and **S6**)
Genes (368): AADACL2, ABI3BP, ACTA2, ACTB, ACVR2A, ADIPOR1, AFDN, AKAP13, AKT2, ALKBH5, ANAPC13, ANG, ANKHD1, ANKRD35, ANLN, ANXA2, ANXA4, ANXA7, ANXA8, APP, AQP3, ARB2A, ARFRP1, ARL5A, ARL6IP6, ARLN, ARRDC4, ASH1L, ASH2L, ATF1, ATF3, ATF7IP2, ATP6V1G1, B2M, BABAM1, BECN1, BEX4, BIRC6, BLTP1, BMP7, BNIPL, BTG3, C15orf40, CALML5, CAPN2, CAPZB, CARD16, CCDC3, CCDC90B, CCT8, CDC42EP4, CEP72, CERS2, CERT1, CIRBP, CKMT1A, CNBP, CNKSR3, COA1, COX7C, COXFA4L2, CSTB, CUX1, CWC27, CYB5A, DBNL, DCUN1D5, DDAH2, DDX6, DMKN, ECH1, EDF1, EDN3, EEF1A1, EEF1D, EEIG1, EFNA3, EFNA4, EIF1AY, EIF2B1, EIF2S3, EIF4A2, ELP5, EMP3, EPPK1, ERBIN, EXOC4, FAABTP, FABP5, FABP7, FADD, FAM13A, FAM174A, FARSA, FBXO11, FEZ1, FGFBP2, FRZB, FTH1, GALK1, GAPDH, GAS7, GGA1, GMDS, GMPR, GOLGA7, GPRC5A, GRHL1, GYPC, H2BC21, H3-3B, HAT1, HDAC2, HES1, HES4, HLA-A, HLA-B, HLA-C, HLA-E, HMGB1, HMGCS1, HNRNPA2B1, HNRNPF, HR, HSPA1B, HSPA2, HSPA5, HSPA8, ID4, IER3IP1, IFI27, IFITM3, IFNGR1, IGF2, IGFBP7, IL11RA, IL1R2, INSIG1, IRAG2, KCNAB2, KCTD5, KIF14, KIF20B, KIF5B, KNOP1, KRI1, KRT1, KRT10, KRT13, KRT14, KRT15, KRT19, KRT2, KRT6A, KRT6B, KRTDAP, LCE1C, LGALS1, LGALS3, LMO4, LNP1, LSM1, LSP1, LSS, LTBP4, LUZP1, LYZ, MAGED2, MAP1B, MARK2, MBTD1, MCRIP1, MCRS1, MCUR1, MED13L, MEST, METAP2, METTL5, MFSD2A, MGST2, MIA, MKRN1, MMP17, MT-CYB, MT-ND1, MT-ND3, MT-ND4, MT1G, MT2A, MTERF4, MYG1, MYL12B, MYL6, N4BP2L2, NFATC2IP, NFIB, NKTR, NRP2, NSL1, NTRK2, NUBP1, NUP37, NUPR1, PAIP2, PCM1, PCNA, PCNP, PDIA3, PDIA6, PDZD11, PERP, PIGF, PIGX, PIK3CB, PIM1, PITX2, PKIB, PLAC9, PLAU, PLEKHF2, PNO1, POSTN, PPFIBP1, PPIP5K2, PRPF4, PRPSAP1, PRXL2A, PSEN2, PSMD6, PSME1, PTGES3, PTN, RAD51C, RALB, RBFA, RBM6, RCAN1, REL, RGCC, RHOB, RHOBTB3, RNASEK, RNF145, RNF43, RNF5, ROMO1, RPL12, RPL18A, RPL19, RPL23, RPL27, RPL28, RPL29, RPL30, RPL31, RPL32, RPL34, RPL35, RPL35A, RPL36, RPL36A, RPL37, RPL37A, RPL38, RPL39, RPL4, RPL41, RPL5, RPL7A, RPL8, RPLP1, RPLP2, RPS10, RPS11, RPS12, RPS14, RPS15, RPS16, RPS17, RPS18, RPS19, RPS20, RPS21, RPS24, RPS27, RPS28, RPS29, RPS3, RPS3A, RPS4X, RPS4Y1, RPS6KB2, RPS8, RPSA, RYK, S100A7, S100A8, S100A9, S100B, SAE1, SCML1, SCPEP1, SDC2, SERPINB2, SF3B2, SHMT1, SKP1, SLC20A2, SLC27A3, SLC7A1, SNRNP27, SOCS2, SPARCL1, SPON2, SPRR2A, SPSB3, SRP9, SRSF5, ST3GAL4, SULT1E1, SUPT4H1, SURF4, SYF2, SYNE2, SYPL1, TAX1BP3, TBX3, TCF12, TDG, TEX9, THRA, TIMP1, TINAGL1, TMEM14B, TMEM165, TMEM179B, TMEM60, TMEM87A, TPD52, TPM2, TPT1, TRIB2, TRIM25, TRUB2, TSPAN10, TSPAN13, TSPAN14, TUBA1A, TUBA4A, TUSC3, TXNIP, TYR, TYRP1, UBA52, UBE2K, UBE2R2, UQCR10, UTP23, UTP6, WDFY1, WIF1, YBX1, ZBED1, ZBED2, ZNF148, ZNF32, ZNF518A, ZPR1
